Paper: PMC11391628
Source: Rummagene, which extracts columns of genes from supplementary tables. Genes are given as human symbols even where the study used another organism, and not in the table's order.

Column: 12903_2024_Article_4775.nxml-Table_1-Gene
Genes (21): AGER, IFNG, TLR2, IL10, CD14, NKAIN2, IL6, CCL2, IL1B, IL17A, PLG, PPARA, TLR4, IL1A, PTGS2, MPO, CRP, TNF, CXCL8, MMP9, VDR

Column: 12903_2024_4775_MOESM1_ESM.docx-0-Name
Genes (10): NR2F1, FOXC1, SRF, FOXL1, GATA2, YY1, TP53, FOS, JUN, MEF2A
